Paper: PMC6612703
Gene lists read by software from the paper's tables and supplementary files (Rummagene). Names were converted to human gene symbols, whatever the organism studied; row order is not kept.

Column: ACEL-18-e12981-s003.xlsx-Genes_Induced_by_shLSG1-Unnamed_0
Caption: of the signature of 253 genes induced by LSG1 knockdown (Figure 4a and Data **S2**)  Click here for additional data file
Genes (243): AACS, AAR2, ABCF3, ABTB2, ACER2, ACVR1, ACVR2A, ADGRL3, ADO, AFF4, AKAP8L, ALG2, ALG5, ANGPTL4, ANKRD52, ANO3, ANO6, APLP1, ARMCX6, ATAD1, ATG9A, ATP7B, ATXN1L, ATXN7L3B, BAK1, BAZ2A, BHLHE40, BIRC2, BSDC1, C21orf91, CALHM5, CAV2, CCSER2, CD2AP, CDC42SE1, CDC50A, CDH2, CDK6, CDKN1A, CIAPIN1, CLINT1, COL4A5, COPB1, CPEB2, CYP51A1, DAAM1, DAPK3, DCBLD2, DCTN4, DCTN5, DCUN1D3, DDX3Y, DDX49, DHCR7, DIP2B, DNAJB14, DNAJC16, DOK6, EAF1, EDN1, EIF4EBP2, ENC1, EPB41L5, EPHA4, EPHB2, ETNK1, F10, FAM171A2, FBN1, FBXL2, FBXO17, FDFT1, FGF2, FKBP10, FLNC, FOXD1, FRMD6, FZD6, FZD8, GALNT1, GCC1, GLCCI1, GNA13, GOPC, GORASP2, GPAM, GPR155, GTF3C1, HCCS, HINFP, HMCN1, HMGCR, HMGCS1, HSPA13, IDI1, IDS, IFITM10, IL1RAP, INSIG1, ISG20L2, ITGB3, ITGB8, JAG1, KCTD2, KCTD5, KDM5B, KIDINS220, KIRREL1, KLF7, KLHL21, LANCL2, LIPA, LNPK, LPIN1, LRRC17, MAN2A1, ME1, MED23, MFAP3, MMP16, MPC2, MPZL1, MRPL32, MSANTD3, MSMO1, MUL1, MVD, NAP1L5, NECAP1, NECTIN3, NEO1, NFAT5, NOL6, NOL9, NOXO1, NREP, NUDT9, NXPE3, OR2H2, OTUD3, P4HA1, PBXIP1, PCDHB15, PDGFC, PDLIM4, PDLIM5, PEPD, PI4KB, PMM2, POMT2, PRKAB2, PSME4, PTGER4, PTX3, PURB, RAB18, RGMB, RHOB, RHOJ, RNF11, RNF139, RNF187, RP2, RRP12, RXYLT1, SDE2, SDF2, SEC24C, SEC61A1, SEMA3C, SEMA6D, SEMA7A, SENP5, SERINC5, SERPINE1, SKI, SLC16A1, SLC25A20, SLC26A2, SLC2A3, SLC35E1, SLC36A1, SLC39A9, SLC4A4, SLC6A15, SLC9A1, SLC9A6, SPHK1, SPNS1, SPRYD3, SPTAN1, SPTLC1, SQLE, SRPX2, SRSF8, ST7L, STARD4, STRIP1, TACC1, TAOK1, TBC1D13, TDG, TENT5A, TERF2IP, TGFB2, TGFBR1, TIMM10B, TIPARP, TMCO1, TMEM45A, TMEM8B, TNFRSF10B, TNFRSF10C, TNFRSF10D, TPM1, TRIAP1, TRIB1, TRIM4, TSC22D3, TSPAN11, TSPAN17, TSPAN9, TTC17, TUFT1, TYW1, UBL3, USP20, USP47, UTP14C, VASN, VCAN, WDR82, WLS, YIPF5, YIPF6, YKT6, YRDC, ZMAT3, ZNF134, ZNF432, ZNF460, ZNF805, ZNF841
